Source: Rummagene, which extracts columns of genes from supplementary tables. Genes are given as human symbols even where the study used another organism, and not in the table's order.

Genes (7): APOA5 APOL2 CPT2 LDLR LIPC PLA1A PPARA
Column: 12902_2024_1663_MOESM1_ESM.pdf-2-ABCA1

Genes (8): ABCA1 APOA5 APOL2 CPT2 LDLR LIPC PLA1A PPARA
Column: 12902_2024_1663_MOESM1_ESM.pdf-3-Unnamed_0; 12902_2024_1663_MOESM1_ESM.pdf-4-Unnamed_0; 12902_2024_1663_MOESM1_ESM.pdf-5-Unnamed_0

Paper: PMC11292922
